Gene lists read by software from the paper's tables and supplementary files (Rummagene). Names were converted to human gene symbols, whatever the organism studied; row order is not kept.

Genes (11): TXN PPIB GSTM2 SOD2 GPX3 TXNRD1 SCD SOD1 CAT PRDX3 HPRT1
Column: pone.0296586.s001.docx-0-Gene

Paper: PMC12352845
